Paper: PMC6355829 (part 6 of 6)
Gene lists read by software from the paper's tables and supplementary files (Rummagene). Names were converted to human gene symbols, whatever the organism studied; row order is not kept.

Column: mmc8.xlsx-RI-geneSymbol
Caption: events are collected in Supplementary Table 2 and raw AS events are collected in **Supplementary Table 5**  Supplementary Table 5rMATS raw output
Genes (2093): ATP5F1D, SLC39A9, TREX1, CEACAM19, IRF3, GNL3, PTPN6, B4GALNT3, TTC19, B4GALNT4, IL17RC, MED8, GOLGA2, TTC12, IBTK, TERF2, ITGA5, PRP4K, PGGHG, SELENOP, ZFC3H1, DYNC1I2, INTS3, PLA2G4B, SCARF1, RIN3, PPIE, CELF2, EPB41L2, RCHY1, RPL18A, TAF15, RHOC, DET1, ZZZ3, DDX27, RBM19, ZSWIM8, EIF4G2, VILL, PLEKHG5, CEP95, IFI30, TOX4, ADM, AKNA, REV1, PAQR6, PRC1, PTGR2, KRT15, MLKL, FAHD2A, LARGE2, ORC2, NPR2, CTDNEP1, ARHGAP32, MCM3AP, CLMN, ZNF76, FXYD3, RFC5, EML3, DSN1, RPS27A, ARAP1, PPP1CA, STX16, CDCA5, MBD1, SETDB1, TRIP6, GMFG, ETV4, TBC1D25, SUN2, DENND4B, DGCR8, EDRF1, SEC14L2, OXSM, ZNF655, MGAT4B, KIZ, RPL17, DZIP3, PPP1R12C, WDR55, ARMCX6, SLC6A9, PNPT1, FAM131B, DHRS1, NAGPA, PABPC1, BCL2L11, TASOR2, CWC25, ZFAND2B, SPOCD1, IRF9, RNF44, MINK1, KCTD19, AKR1B1, NEMF, HOOK2, FANCI, ALDH1L1, PHF12, SSR4, TPCN1, GBP3, IGSF9, UNC119, CHMP2A, YBX2, ARHGAP4, DPP3, DDX47, IFRD2, LAMB2, SSR2, GSDMD, COPS6, RANBP1, PICK1, NXF1, SUGP2, NT5C3B, ZNF12, GNG5, GIT1, CFAP298, RAPGEF3, EFTUD2, NIP7, KDM5C, GLYR1, ADD1, ZNF446, ESPN, PCCB, RPS7, RAB26, MARCHF6, DGAT1, ALKBH2, ACTR3, TMEM33, CXorf38, RPS6KB2, RABGGTB, HMGA1, COPS5, OTUB1, COMMD3, CCS, RPSA, FLNB, GPATCH2L, ZFYVE26, SEPTIN7, THOP1, ATG4D, PDE4A, UNC50, SYMPK, IPO4, DPP7, USF2, RNF123, E4F1, RBM25, CPT1B, PTMA, RPS21, WDR11, TRIP10, AP1M2, NPHP4, RBM5, HELLS, COL1A1, RASSF4, RAB34, EPCAM, PCDHA13, DCXR, MYBBP1A, NPAS2, SLC25A35, PIGO, ITGB1BP1, IZUMO4, ITSN1, S100A13, MPP2, MDK, NT5DC2, ITPRID2, C14orf93, GMIP, RAD9A, TMED9, DRAP1, CYB5R1, UBXN11, KCNK7, FASTK, WBP1, AMDHD2, UBXN1, ECI2, HID1, BRD9, MZF1, CDK18, DVL3, LRCH4, SLC17A9, ASIC3, PSMA4, ANAPC4, NEIL1, DDX3Y, GIGYF1, CUEDC1, PLEKHG4, CHD6, FBXO7, POMZP3, IFT88, CCDC150, CYB5D1, ATP6V0B, DAP3, SMARCD3, KRIT1, SUOX, ASTE1, PPIA, C1QTNF6, SLC25A39, ATAD3B, SSX2IP, PHIP, RAD52, KRI1, PPP5C, MXRA8, PIAS3, MACF1, SMTN, BAX, GCA, FAM234B, TIMCC, FAM174C, MSL1, TTC8, DYNC1H1, DMKN, NARF, RRP12, LUC7L, CWC15, CHORDC1, HDAC3, C1orf174, MTCH1, TRPM7, MSLN, PPM1F, VEPH1, RBM39, MAP3K1, UBA5, ANXA4, NAA10, ETHE1, PITPNM1, PRAME, CUL9, EMD, NCKAP5L, BTF3, SEC24C, RPS6KB1, SNRPE, NBPF9, TMEM94, HSPE1, CRELD1, ZCCHC8, ESYT1, TONSL, MOGS, AKAP8L, ERI1, ARF5, MAF1, TM6SF2, GSTZ1, GATD1, PSMD11, E2F4, HSH2D, DNAJB2, TRMT2B, ZNF226, CAMKK1, SART1, GMPPA, TAF6, KRT80, ABCC3, C1D, KLHDC4, BCLAF1, RIOK3, POMT1, PLSCR1, SCNN1D, PRR14, CPNE1, NID2, MKNK2, TKFC, LPCAT4, MKRN1, PSMB10, MATR3, DNASE1, CFAP119, ATG9A, ACTB, SSB, PPM1J, PLOD3, FAM219B, TJAP1, HDAC6, CKB, GBA2, LIN37, CCDC78, CYP51A1, IFT43, RALGDS, SH3BP2, SYNE3, BMI1, KLF4, MLF2, KMT2D, IQGAP3, TIMELESS, ENO2, EPHB6, SGSM2, PRPF31, IMPDH2, TACO1, ATXN7L2, NUDT8, EXOSC9, PRMT2, IRF7, CARM1, BSDC1, ANKRD28, ABCA2, TYMP, UNC13D, FAF2, MAPK3, NONO, SHFL, PLK3, HECTD3, INO80E, EIF4G1, C8G, TAF9B, RGP1, SAP30BP, CPSF7, DCLRE1B, PTPN21, CDC16, RELB, FTSJ1, PPP2R2A, PARP9, NDUFB10, RNH1, TMEM259, NT5C, EED, VPS51, PRPF40B, DDIT3, KDM5D, NUP54, KMT2C, BRMS1, SLC25A14, RPL37A, B9D1, PPP4C, ICOSLG, PLAGL1, SF3B1, ADGRF1, ZFPL1, PEX1, DPAGT1, APEH, KRTCAP2, GTPBP2, NAA40, HYOU1, LYPLA2, SPHK1, NCK1, METTL22, PIK3CD, KATNB1, SIRT7, COQ8A, PAXX, FN1, RNASEK, RBM6, DECR2, DPF1, MECR, MRPL55, RPLP0, MAPKBP1, RMP64, ALDH16A1, SETMAR, OLFML3, TANC1, NDRG2, HNRNPM, ACD, CAPN10, CARD9, RNPEPL1, R3HDM4, POLM, NDEL1, RPL10, COL7A1, GRB7, STX10, CCDC28B, INTS6L, TRPM4, SNRPA1, CHD4, KLHDC2, BAP1, ECSIT, USP2, NFKBIA, ACVR2B, ARHGEF39, LIME1, POLK, EEF2KMT, SOD2, RBM3, TP53, CHID1, PABPC4, PSMB4, SLAIN2, FZR1, MCM10, HDGF, POLD1, HDAC10, ITGB4, CDIPT, ZNF593, DDX23, COX7C, SFT2D1, PDCD2L, NOP16, BCKDK, PFKL, EPC1, CSNK1D, C1R, CTSA, HFE, ATG16L2, CNBP, UFD1, PPFIA3, PI4KA, ELAC2, SIPA1L1, TUBGCP6, TBL3, IDI1, TNS2, ANXA6, NME3, GLYCTK, CEP192, CCDC120, ANKRD13B, NPC1, STUB1, LIMD2, TRAPPC4, ARMC10, ARL16, DDX55, MPDU1, PAX6, NAA25, MSRB1, ZNF160, MAN2A2, MLX, CDC45, TRABD, HSPG2, UBQLN1, TUBB6, PACS2, RPL18, HNRNPD, ADGRB2, BIRC5, SLC44A2, PEAR1, ABCD4, TCF7, TRMU, LZTR1, DEF8, FIBP, SLC25A1, CREBZF, GNB3, HEXA, EIF5A, CDCA3, BLTP2, NMT2, PIGQ, UROD, TRIM66, RAB3IP, NPEPL1, LRRC41, SAFB, CLK3, PLXNB3, EXOC3, UNC45A, NCAPG2, CDK10, TTC23, HRAS, JUP, RAB11FIP1, ERCC2, DHRS2, SLC2A4RG, COPG1, MTF2, LDAF1, BUD23, CARMIL2, GNPTG, DNAJB12, AP1G2, TGOLN2, NECAB3, PHYHD1, HMGXB3, EIF5, KLK11, CCDC159, CFAP410, GRSF1, EEIG1, PRKAG1, CNTROB, AMT, ABL2, TDG, HNRNPH3, LRRC46, ALDH3A2, ATG4B, EGLN2, RPS11, NCAPH2, PLPP5, SPMIP5, FXR1, THOC6, C2CD2L, PLD3, SLC26A6, MOCS2, SEPTIN3, TSSC4, AFTPH, PCIF1, PNKP, ZNF789, CACNB3, USP14, CIZ1, CLEC16A, GCDH, CYTH2, SF1, HSPA9, AP3D1, ZNF383, YJU2B, TIMM21, ABCB8, TMEM218, CASC3, UPK3B, BTN3A3, POFUT2, SZT2, GPD2, FBXL6, IFT122, SRRM2, NME4, CCDC88A, G6PC3, PTBP1, CC2D1A, NUCLEOLIN, GSS, METTL25B, FCHSD1, SYNE1, C1orf35, ANKRD54, RNF40, NSMF, NSMAF, DGCR2, PYCR1, AP4M1, COASY, SIRT6, METTL2B, CAD, TMEM234, GUK1, TCF25, KANSL2, P2RX4, OXA1L, TMEM208, RBMX, CD164, FGFR1, PIN1, FKBP2, SRP14, PINK1, KAZN, KIAA1217, ABCF3, USP15, ARRDC1, CD164L2, APBB3, RPS6KL1, CREB3, PPP2R1B, NOMO1, VPS13B, TMEM91, FAM133B, PSMD4, JMJD7-PLA2G4B, DDX24, BCL3, CCDC9B, FAHD2B, ARHGAP21, COG2, TAF1D, LARP1B, TFAP2A, ARSA, POMT2, STOML2, PLXNB1, GRN, AQP3, CD55, THBS1, PSMA1, NISCH, PITRM1, HSP90B1, UPF1, PKD2, ADCY6, MOSPD3, RPGR, ACP2, TSPAN1, BICD2, WDR73, SLC9A5, RPLP1, TTC3, CHTF18, SLC25A37, PKD1, VPS13D, SYNE2, ADCK5, DPM2, CEP164, EMG1, CYBA, ZNF517, NPY1R, ZSWIM7, TRMT13, POT1, DDX11, DBN1, SNX15, NEURL4, KCNN4, EIF1, LSS, PRX, UBE2V1, DDX52, LSR, NFKBIZ, OSGEPL1, HAGHL, GBGT1, RPL4, GMPPB, PGAP2, STARD9, IRF5, TNFAIP2, PFDN5, PER1, ZC3H14, OCIAD2, MVD, PIH1D1, ARFGAP1, NCAPD2, PRR11, FSAF1, RHPN1, HPS4, SHC2, SLX4, PML, RCCD1, KCNC4, CDK16, GRHL1, ILK, UBL5, CETN2, NGDN, TRAF4, HAUS5, STK11, QKI, NAPA, ALDOA, EZH2, CCDC90B, POP5, MST1, BRDT, RBBP7, PNISR, SLC52A3, SLC3A2, USP16, RMC1, SPAG4, ILF2, SH3TC1, CYB5A, CARS2, HMG20B, CDC23, DUS3L, AASS, NR1H3, PPP1R8, FKRP, WDR70, HEMK2, EIF2B5, DDX17, COMMD7, TMEM116, UBA52, SRSF7, OCEL1, TECR, SEPTIN5, GPX4, HDLBP, XPO1, MICAL1, ATF4, SULF2, TMEM41B, P4HTM, NCKIPSD, RAB4B, PHF6, QRICH1, MT1E, TGFB1I1, ASXL1, PRODH, HDAC7, ORMDL1, RPL3, HAUS7, ADCY3, U2AF1, SPRYD3, PSMC1, CELSR2, PIGS, HNRNPC, ZNF10, TSPYL2, SELENOS, RAN, ITGA3, TMEM150A, TUBA4A, PHF19, TTC21A, TGFBI, BBS2, FCSK, SRA1, ARHGEF1, DYNLL1, VCP, PRMT5, MPDZ, EOGT, ECHDC2, ATP13A2, BMAL1, CD274, TCOF1, RPS2, PTPN18, MPV17, METTL4, CLTCL1, TAPBPL, MIIP, MAPK7, PELP1, GPAT4, IMP4, NBEAL2, LEMD3, CNOT3, MDGA1, ALPK1, ABCC10, STMN1, USP20, RECQL, RPL7A, NUP35, OBSL1, SFI1, EPN3, CCNK, CCDC136, PRPF39, TMEM138, TPM2, SLC7A6, RPL38, ABCB6, ARRDC2, PDHB, DOCK6, CYRIB, PLPBP, PSME2, PDCD6, MED15, BAZ2A, CEP170, TNFRSF25, PREB, CDK20, DCTN3, HDAC1, MYO18A, CYP4F12, CIMIP2A, PDXDC1, BBS1, RPS6KC1, TUBA1B, IKBKB, HK1, EIF4A1, EIF3M, CLPTM1L, TMEM175, WDR45, IFT27, HAT1, CXCL3, ZNF3, STAB1, KIAA1671, COG4, RPS15A, C21orf58, PCK2, RANGRF, PLEKHJ1, RNF207, HACL2, DNHD1, PMM1, PKN1, TLE2, FBXO9, CYP3A5, GFUS, DPP9, NLK, SLC38A7, EXOSC10, VDAC2, NUDT5, LZTFL1, HSF1, GSAP, SMARCE1, ACAD9, IFT80, ELMO2, NAGK, ATF3, BTN3A2, LAMA1, TMEM141, MOK, NUCB1, CHCHD5, TSPAN17, BAIAP3, ACTG1, BRAT1, CENPT, THOC1, TIMM17B, CHKB, FTSJ3, TNFRSF10B, PFAS, IQSEC2, ESRP2, NABP2, TSTD1, NKIRAS2, FXYD5, TRAPPC6B, FBRSL1, CCDC57, TMEM107, RETREG2, IL12A, ARHGAP33, EIF6, MAU2, ELF3, DYNC1LI1, IFT172, OGFOD2, JMJD8, FLT4, SAMD8, NUP85, CLU, REPS1, POLR3C, ALG10, RNF220, GRK2, CORO1A, MUS81, H3-3B, DUSP28, MORF4L1, CLK4, INVS, GNAS, WDR90, PNPLA6, CENPV, MRPL2, GALK1, WWP2, MLST8, SORBS3, CFAP69, LIMS2, UBE2Q1, SHKBP1, PLK2, C9orf72, PHPT1, WDR6, GTF3C2, XAB2, WDR81, TTC14, ELOB, KIF22, SCYL1, HGS, ZNF438, SPSB3, CCDC74A, EIF4A2, NLRC5, PPIL2, MAP2K2, IL17RB, KIF18B, SIDT2, CYP27B1, TFAP4, SAT2, ALDH4A1, SPATA20, OST4, EIF3B, ATP5MC1, DRC12, TMTC4, NIT2, MAT2B, CTC1, ITFG2, MTMR1, TRIM41, MNMIP1, RUFY1, TRAPPC13, NOSIP, ILKAP, SOCS2, CNNM3, BRIX1, DENND6B, ATP13A1, MAGIX, APBB1, IQCK, NSD1, ATP1A3, COQ6, BRD3OS, PPFIBP2, PLCD1, AUP1, ABHD17A, RPS9, SUPT7L, EIF2A, FSCN2, ALAD, GTPBP4, ZWINT, LLGL1, R3HCC1, ACADVL, ZFP69B, EME1, DENND5A, METTL17, CASP2, FARSA, FGD3, SEMA4B, VPS16, PRDM15, RPS16, DDX46, TMEM98, POMGNT1, GGA3, CHRNB1, MICU2, CHCHD7, TCEAL4, TCAIM, AGPAT4, PSD4, PHB2, MAP3K6, DMTN, UCKL1, MARF1, CLCN7, AP5Z1, POLE3, BCS1L, UCK1, GGNBP2, ZNF653, BPHL, KDM2B, SSH3, SYTL1, ATXN2L, ZSCAN2, HELZ2, VPS26C, HSD11B1L, TSLIG3C, ARL6IP4, BRD1, ABTB1, CLK1, TEPSIN, UQCRQ, MED13L, PLCB2, CC2D1B, TBC1D20, HCFC1R1, TTLL3, BTN3A1, RAD23A, INTS8, DPF2, CROCC, RPL6, PRKCSH, UAP1L1, DCUN1D4, AAMP, RASSF7, MAP3K12, ELOVL1, RBM33, PLEKHG3, ZYX, STARD3, SNCB, WRAP73, LIG3, SH3TC2, HLA-B, RNF126, TPP1, DBNL, PSMD12, NEK9, SCARB1, BDH2, COP1, ASL, HARS1, DDX5, C8orf58, RMND5B, ZNF7, SEC31B, AHCY, CALM3, GLS2, PLEKHN1, MANBA, PSMD2, LRRC57, GTF2F1, MANSC1, HIRIP3, CSNK1G2, TM7SF2, NPHP1, TSPAN31, ADGRG5, ATR, PA2G4, ACAD8, ADAM10, P3H3, PIK3C2B, CCDC107, APEX1, CLN3, PGAP1, YIF1B, GLG1, MIB2, DDX18, CCDC14, NSMCE1, MTUS1, FCGRT, BCKDHA, RPL12, GAK, VIM, VMA12, GPC1, SMOX, NAGS, TBK1, DGKA, TNFRSF14, DHPS, CCNB2, RSRP1, TDRP, KMT5C, SPTAN1, ARHGAP45, CARS1, LMLN, NMRAL1, ERBB2, TRPV1, ZDHHC13, NKTR, PSMD13, TPT1, NOL6, COMMD4, WDR83, ZNF692, ATPAF2, SEPTIN4, USP34, RPS27L, U2AF1L4, MBTD1, ARID5A, MRRF, ZNF317, ECM1, CARD19, SMYD2, MAEA, EXOSC8, OGG1, MED25, RAD51D, HLA-A, NADSYN1, PRICKLE4, TAMM41, RABL6, TMX2, NACA, HIP1R, HAX1, MYO7A, BTBD3, SCRIB, ATG13, PSMC4, TMUB2, TIAL1, ZNF34, PTCD3, TPR, DRG2, SEMA3B, ERCC3, MED12, XRCC1, USP39, ANXA5, ILF3, TPM3, COMTD1, ZSCAN25, CALCOCO1, CSK, DDX41, SPIN2B, ANKS3, CCT8, MYO9B, GSTK1, CREB3L4, CANT1, LAT, MYL6, MOB2, HSPA8, RFNG, MTA2, KAT8, PNP, ACTR1B, ZMIZ2, YIPF3, GORASP1, NOP53, MTO1, SPAG5, RPL28, AACS, METTL23, BDNF, NF1, AXIN1, LMNA, SLC35H1, MYO15B, TTC31, PSME1, COQ10A, SBNO2, LRP1, MMP11, CHRD, MRPL20, RTF2, SLC2A6, DNM1, LEMD2, AAAS, F12, PSMD8, KLC2, MUTYH, CARD8, ANKRD13D, POLR2I, EXOC7, HEMK1, NOL3, DPY19L3, VAMP1, HERPUD2, MLXIPL, SPNS2, ALS2CL, NDUFA10, FMNL1, PHKG2, SRSF5, VPS28, CCDC74B, RPL30, NDUFS2, STAT6, FBL, USP11, HSF4, TPM1, RPL10A, B4GALT3, STRN4, WDR62, SYT8, NAPRT, ISYNA1, PCYT1A, SLC25A3, ECH1, SUPT6H, GPATCH4, ALDH3B1, P4HA2, CCNDBP1, FADS3, GON4L, CCDC125, KCNAB3, CNST, RPL31, IDH3B, BRF1, CAPG, TRNAU1AP, SETD5, COQ8B, ADAM8, EXOSC2, MAGOHB, SAMD4A, SUSD2, CLIC3, LTBR, RRAS, SHISA5, PCNX2, ADARB1, MAD2L2, RNF181, POLRMT, LGI4, RUVBL2, STX18, PTGS2, SLC25A11, EBF4, SREBF1, ARAP3, MRPS7, CRTC2, IL32, POLR3GL, N4BP2L2, MFF, STX4, ASPSCR1, TRIM28, OVGP1, NICN1, CERS4, DNAJC11, STARD3NL, FAABTP, ZBTB35, DDX19A, RNF167, CTSF, FZD6, HEXD, NAT9, ANKZF1, STK31, RWDD2B, ALDH3A1, RNF25, STK40, RNF214, RPAP1, RPS27, UCHL1, CYP4V2, PAK6, TBC1D10A, RPL23, C1orf159, EIF2B4, MPHOSPH8, SLC12A4, GAPDH, SUN1, MYRF, RPS26, B2M, RASL10A, OS9, SF3A2, ATP6V1B2, NDRG4, SCLY, UQCRC1, MRNIP, STK16, INTS6, DRC4, ANKRD52, SLC35A5, CCAR2, RIN1, TINAGL1, CNKSR1, EIF3D, PFKM, ING4, DHX57, TCF4, CAPRIN2, SDC3, TMEM161A, SIRT2, MED17, POR, PODXL, LY6K, CTU2, RPL9, ISCU, ITGA7, MAGED1, PPME1, MCAM, SH2D3A, AKT2, LLGL2, PTK7, CSRP1, DTX3, TMEM52, CDC40, IFT22, DCTN2, ATG16L1, ZNF276, GRINA, EFHC1, FAM241B, DNAJC2, FBXW5, PCBP2, TRA2A, POLL, PQBP1, MAT2A, TRIM16, DVL2, DCAF15, ENDOV, RPRD1A, NRBP2, PPOX, OPLAH, PDZD11, NPEPPS, VPS37A, DALRD3, CHTOP, HCN3, RGL3, PTGES2, HMGN2, ZFYVE19, REC8, CPNE2, RHBDF1, MAP2K7, ZFAND1, DUS1L, PNPLA2, IFT140, MEGF6, RRM2, NELFCD, CPLANE1, ARF1, IL11RA, ST7L, UBXN6, SPATA7, RBM41, SHPRH, CDC42SE1, UBE2T, MRPS18A, DHX37, MAMDC4, PTCH1, LRTOMT, WDTC1, TROAP, POLR1C, ARHGEF16, NUP160, MAPK12, SLC75A1, MTG1, TRPT1, CYB5R5, TLE5, EML2, STIL, ABHD11, DDX51, MMS22L, NOC3L, BEST1, NARS1, CLPP, TAB3, HTRA2, POGZ, TMEM147, RAVER1, DERL2, ACTR10, MAPK8IP3, ZNF711, FAAH, MRPL52, HNRNPA1, NFATC4, PRIM1, USE1, ALKBH6, SGSM3, GBA1, ZBTB17, GDPD3, MFSD2A, SLC37A4, MITD1, PLXNB2, RASAL1, TINF2, TSEN2, REX1BD, SNAP23, HMGN1, KRT6A, PLD2, ESPL1, MCM7, YDJC, TUBGCP4, ASCC2, CCNL2, RPS20, NSUN5, RNF185, EWSR1, CDK11A, CCDC157, CDK4, DHX38, TFPI, SNX16, IDH3G, CRB3, LPCAT3, PHF20L1, MTX1, SLC33A2, RAD54L2, FHIP2B, GATD3, YBX3, YIF1A, LTA4H, MAP7D1, COPS3, ZNF266, ANAPC5, MAPK15, TNRC6A, EIF3G, BRPF1, NOTUM, WDR19, MPPE1, IFI44, APBA3, FAM50A, KRT5, RAD17, NOL11, RREB1, NR2C2AP, INPP5J, ZNF691, LCN2, TRAPPC2L, NFKBID, NDUFAF7, EFCAB7, AKT1, NR2C2, SLC29A1, PRR5, GSDMB, SSBP4, RIPOR1, RNF213, USP21, MMAB, SLC20A1, TFR2, KRT8, HNRNPH1, AMBRA1, ACCS, NUP88, NUDT22, THAP7, GADD45B, MTMR11, PHAF1, SLC5A6, UNC93B1, RC3H2, GDI2, TSPAN4, NOP2, PPP1R16A, DHX8, FBXO27, CERS2, DHRS13, KCNH2, CASKIN2, PYCR2, MTA1, WDR12, DENND4C, ULK3, DUT, LDLRAP1, MAN2C1, NFE2L1, B4GALNT1, CIAO1, AP1G1, RBM45, PORCN, GPS1, DMAC2, PHF7, CDK2, TATDN1, POGLUT2, RHOT2, DERL3, NR2C1, PAPOLG, HTT, MRPL38, SPINT2, GGH, NAPEPLD, RAB24, CTPS1, RSRC2, GMPR2, ROBO3, CENATAC, SLC41A3, WAC, FTH1, DNAJC4, L3MBTL1, ZBED11, TRAPPC11, ZDHHC5, DEDD, GTF3C1, ARL2, LYPD3, NIT1, CARMIL3, HSDL1, ACAA1, ELP5, CLK2, FAM135A, COX4I1, PAF1, WRAP53, ARPC3, HNF1A, PIP4P1, ANO9, CPNE3, WDR24, CXXC1, CNPPD1, MRPS22, NUMA1, FDXR, CD151, CBS, MFN1, POLR2G, ARL8A, EML6, MCM9, PISD, MRPL28, HYI, PGAP3, CPSF1, NECAP1, MIF4GD, MBD6, DPH1, SETD4, NUDT17, JTB, HMBS, L3MBTL2, CSTPP1, RPL14, SETD6, OAZ1, SHMT2, SRSF1, TCEA2, RACK1, RELL2, MYD88, FUS, SLC35B1, CAPN2, TLN2, SLC4A11, RGS2, CHD2, TEDC2, RSKR, GPAA1, PIGH, EEF1A1, GNB2, SNRNP25, RELA, STAT2, ZGPAT, ANKHD1-EIF4EBP3, CD46, ERBB3, UBXN4, TOP3B, SASS6, BECN1, KTN1, MCRS1, GET4, MFAP2, SYVN1, ACBD4, RBM8A, DCTN1, STXBP2, CEP350, DLG1, NPHP3, TNS1, PSMC3IP, OTUD5, PIDD1, NF2, RBCK1, TRMT6, OSBPL7, SGK1, OGT, METTL3, NUP62, ARHGEF18, TAF1C, DDX56, PCBP4, PRRG2, EFEMP1, LONP1, PTTG1, PBXIP1, STING1, NOL12, RELT, KAT6B, PPP1R35, AQR, SLC10A3, UBE2D3, DNAJA3, TMEM184A, TLCD3A, TNS3, SNX17, TNK1, UGP2, CALB1, KLHL21, MMS19, CDCA2, SBF1, XPNPEP1, FDX2, KRT18, MLXIP, CFAP20, ZC3H18, PWP2, ATP11A, TMEM79, RUSC1, RPS3, PLPPR3, SELENOM, SREK1, MAN2B1, EFNA1, USP42, SLC2A11, SLC25A45, SMPD4, ARHGEF40, FNBP1L, TSEN54, UHMK1, SLC22A5, PRRT3, ITGA2B, CIRBP, ARMCX4, MAP4K2, TMEM191C, FBF1, MED23, NDUFS3, PSMC5, MSTO1, SLC43A2, SCAMP2, ZNF598, AMZ2, NOL8, RPS4X, MAGED2, FLNA, TRIM69, TSLIG2, PCYT2, IDH3A, TMC6, CACNA2D2, TRIM14, EPS8L2, PADI2, FLII, MICALL2, CELSR3, EDC4, CDK5RAP3, EPSTI1, KLHL35, RLIG1, BHLHE40, EME2, STAT5B, DAPK1, LMF2, GTPBP3, CDCA7, ABHD14B, ADA, PCSK7, NGLY1, ARHGDIA, SRRM1, TTC5, DPH7, SMARCC2, INTS11, EPHA1, KANK1, GGA2, RABGGTA, PTPRM, ARMC5, SEC14L1, CRACR2B, NPRL2, ARHGAP35, ZBTB21, H2AZ1, ELMOD3, NDUFS7, PILRB, PPM1M, ZNF181, THADA, PSRC1, CCDC24, NCLN, HSD17B4, PTPRF, DGKZ, TPRN, MEN1, WDR74, MCOLN1, CAPN1, ANKRD11, NDUFV1, KRT17, ZNF232, BICDL2, P3H1, RPS28, EPN2, EEF1D, TMEM222, CLUH, USP5, CAMKV, PAN2, SYNM, TRMT1, TRMT112, SIGMAR1, ZMYM2, RPP30, IRAK1, OSGEP, SSRP1, RIOK1, NTRK1, DCAF13, RHBDF2, F11R, TMEM80, DCAF7, MAP3K7, MYL6B, MROH6, MRPL4, TRIM33, TMEM120A, CYP1A1, CSF1, RPAIN, PARP1, FLAD1, PLEKHA1, RRP8, NCOR2, TCIRG1, MOV10, XPOT, GPS2, ACAD11, RPS15, GALT, KDM3A, DLG3, ESYT3, NUBP2, TSNAXIP1, GALE, FRMD5, TUBA1A, SERAC1, TM4SF1, PTPRS, DNMT1, QTRT1, TCF3, RANBP3, RPL13, RPL13A, UBR1, CDC37, NECAP2, TBCA, LAMP1, DDX39A, ZMYM5, NR1H2, SLC4A2, ZMYM3
